Paper: PMC11312283
Source: Rummagene, which extracts columns of genes from supplementary tables. Genes are given as human symbols even where the study used another organism, and not in the table's order.

Column: cancers-16-02734.nxml-Table_A1-Gene_Mutations_Included_in_the_Pathway_63_64_65_66_67_68_69_70_71_72_73_74_75_76_77_78_79_80_81_82_83_84_85_86_87_88_89_90_91_92_93_94_95_96
Genes (102): ACVR1B, AKT2, ALK, APC, AR, ATM, ATRX, AXIN1, BCL2L2, BCOR, BLM, BRAF, BRCA2, CBL, CCND1, CCND2, CCND3, CCNE1, CDC73, CDK12, CDK6, CDK8, CDKN2A, CDKN2B, CHD4, CIC, CREBBP, CTNNB1, DAXX, EGFR, EP300, ERBB2, ERBB3, ERBB4, FAT1, FGF19, FGF23, FGF3, FGF4, FGFR1, FGFR3, FH, FLT3, GSK3B, IDH1, INPP4B, JAK2, JUN, KDR, KIT, KRAS, LRP1B, LTK, LYN, MAP2K2, MDM2, MEN1, MET, MLH1, MSH3, MTOR, MYC, NCOR1, NF1, NF2, NOTCH1, NOTCH2, NOTCH3, NOTCH4, NTRK1, NTRK2, NTRK3, PARP2, PDGFRA, PDGFRB, PIK3CA, PIK3R1, PIM1, PMS2, POLE, PPP2R1A, PRKDC, PTEN, RAD51C, RAD52, RAF1, RB1, RBM10, RNF43, ROS1, SMAD2, SMAD3, SMAD4, SPEN, SRC, STAT3, STK11, SYK, TNKS, TP53, TSC2, XPO1

Column: cancers-16-02734.nxml-Table_A1-Unnamed_2
Genes (70): AMER1, APC, AR, ATM, ATR, BCL2L1, BCL2L2, BCL6, BCOR, BCORL1, BRIP1, CASP8, CBFB, CBL, CDK8, CHEK2, CRKL, DDR2, EGFR, FANCA, FANCC, FANCD2, FANCG, FAS, FAT3, FBXW7, FGF6, FGFR2, FH, FLT4, GATA6, HRAS, IGF1R, IKZF1, MAP2K1, MAP2K4, MAP3K1, MAP3K13, MAPK1, MDM2, MDM4, MED12, MYC, NTRK2, PALB2, PARP1, PDK1, PHLPP2, PIK3C2B, PIK3C2G, PIK3CB, PPARG, PPP2R1A, PPP2R2A, PRDM1, PREX2, PRKCI, RAD51D, RICTOR, RPTOR, SGK1, SOX2, STK11, TAF1, TERT, TRRAP, TYRO3, WT1, XPO1, XRCC2

Column: cancers-16-02734.nxml-Table_A1-Unnamed_3
Genes (35): AKT3, ARAF, AURKA, AURKB, BARD1, BCL2L2, BCOR, BRCA1, CBL, CDH1, CDKN1B, CDKN2C, CHEK1, CIC, CUL4A, DAXX, ERBB2, ERBB3, ERBB4, ERCC4, ERG, ESR1, EWSR1, EZH2, FANCL, FANCM, FGF4, IGF1R, JUN, NSD2, PTPN11, QKI, RAF1, RET, RPTOR

Column: cancers-16-02734.nxml-Table_A1-Unnamed_4
Genes (19): BCL2L2, BCL6, BRD4, BTG2, EMSY, FGFR3, FUBP1, GEN1, GNA13, H3-3A, HDAC1, IDH1, IDH2, JUN, MPL, MRE11, MSH6, MUTYH, NBN

Column: cancers-16-02734.nxml-Table_A1-Unnamed_5
Genes (16): AR, ATR, CHEK2, FH, HNF1A, MSH2, PARP1, POLD1, PRKCI, RAD51D, RAD54L, RANBP2, SF3B1, TET2, TOP2A, TP53BP1

Column: cancers-16-02734.nxml-Table_A1-Unnamed_6
Genes (7): ABL1, ALK, AURKA, AURKB, KRAS, PTEN, XPO1
